Gene lists read by software from the paper's tables and supplementary files (Rummagene). Names were converted to human gene symbols, whatever the organism studied; row order is not kept.

Genes (10): CDKN2B, CLSPN, GPS2, KPNB1, LATS2, RB1, TOB2, TP53, UBA52, YWHAH
Column: pone.0031628.s008.xls-Table_S4-Unnamed_2
Caption: HapMap samples, the top ranked process is G1_S cell cycle process (Figure S3 and **Table S4**)  Genes with high ROHF difference between NCI-60 and HapMap involved in cell cycle G1_S process. (XLS)  Click here for additional data file

Genes (27): CCR1, CCR2, CCR3, CCR5, CTNNB1, CXCL1, CXCL10, CXCL11, CXCL12, CXCL13, CXCL2, CXCL3, CXCL5, CXCL6, CXCL8, CXCL9, GNAQ, LECT2, MAP2K1, MAP2K2, NFKB1, PF4, PPBP, ROBO1, ROBO2, SLIT2, XCR1
Column: pone.0031628.s007.xls-Table_S3-Unnamed_2
Caption: this category are marked with solid red circles in Figure 2, and tabulated in **Table S3**  Genes with ROHF elevation in parent involved in chemotaxis process (Shown in Figure 2 ). (XLS)  Click here for additional data file

Paper: PMC3276511
